Paper: PMC11977725
Source: Rummagene, which extracts columns of genes from supplementary tables. Genes are given as human symbols even where the study used another organism, and not in the table's order.

Column: medi-104-e42030-s001.xlsx-Sheet1-Unnamed_1
Genes (767): CYBB CAPZB ANAPC1 CAPZA3 SIGLEC11 PSMA8 BTN3A3 RNF182 PRKCQ FBXL4 CD101 STIM1 TREML4 UBE3A RNF144B ANAPC11 NCR3 PSMC5 KIF5A TREML1 SIPA1 UBE3B ANAPC5 BTNL8 TRAF6 PIK3C3 CYBA SEC23A TIRAP RIPK2 UBR4 ASB16 PDPK1 KRAS HLA-DRB5 UBE2Q1 TUBA3D CD1A ZAP70 HERC1 FBXL22 ZBTB16 CD40 TNFRSF14 COL2A1 CUL3 PSMD13 AKT1 FBXL14 CDH1 CD300LG LTN1 FBXO7 HLA-E ITGAV UBE2D3 FBXW11 KLHL20 FBXO44 KIF4A LAIR1 CDC20 DTX3L HLA-DRB3 PSMD6 UBA3 UBE3D HLA-F SYK MAP3K7 CD33 CTSA UBA6 CCNF KIF2C RNF19A UBA52 SPSB1 CD79B BTN3A1 KLC2 PSMB3 TUBB8B SH3GL2 BTN3A2 CENPE FBXO32 NFKBIA TUBA4A ASB5 HECTD2 BTBD6 MADCAM1 RNF114 PDIA3 OSCAR FBXL16 FBXL13 C3 KBTBD7 DCTN1 LILRB5 SEC24D GRB2 KIR2DL1 PPP3R1 UBR1 SEC24B PSME4 MRC1 SPTBN2 ERAP1 KIR2DS2 FBXL20 TAB2 PSMD11 PPP2CB LILRA3 BTLA TLR4 PRKN KIF3A TRIM36 CD247 DZIP3 ACTR1B COL17A1 SELL HLA-DRB1 ATG7 HLA-DOA UBE2L3 LNPEP CUL5 PSMB5 CLTC CALR KIF4B HLA-DRA MAP3K8 PPL THOP1 HLA-DQA1 B2M PSMA5 LRSAM1 PRR5 HERC2 LILRB1 FBXW9 PSMB6 LILRA5 GLMN CSK PSME2 KIF2B CD28 TUBA1C VAMP3 FBXL19 DCTN3 KLHL41 ITGB5 FBXO22 NCR2 PSMB7 SH2D1A FBXW12 CD8A KCTD6 TUBB4A LRR1 TUBB1 UBE2D4 VHL WSB1 PPP2R5E CALM1 RNF34 DYNC1LI1 CDC27 ITCH S100A8 TRAT1 DAPP1 UBE2C ASB1 FBXO41 FGB CDC26 COL1A1 PIK3CD KIF23 PPP2R5C KLHL13 AP1S3 CDC23 TUBB3 BTN2A2 PIK3AP1 CD3G MYLIP CTSL KCTD7 DYNC1LI2 CBLB UBB HLA-DMA PILRB SKP2 DCTN5 ASB13 UBE2E3 LCP2 PDCD1 RELA GAN MLST8 RAC1 CDC42 SIGLEC8 KLHL42 PSMB11 NFKBIB TUBA1B UBE2E2 ITK CD96 SIGLEC9 KLRB1 KIF26A SAR1B KIFAP3 KLHL21 PSMD10 PVR FBXW10 FBXO4 AP1M2 FCGR2B PSMC3 RAP1GAP2 ITGB7 UFL1 KLC1 PPP3CA PSMD3 HACE1 CD14 HERC6 BTNL2 TREML2 NPEPPS RILP SEC61G CD74 RNF123 LILRA6 HLA-B SH3KBP1 RAPGEF3 TUBA3C FBXL12 RNF220 LRRC41 CDC16 ITPR2 KLHL25 UBE2D1 ERAP2 RNF213 BLK PSMD2 PRKACB UBE2W ORAI1 SIGLEC12 UBE2O HLA-DPB1 CTSD SNAP23 PIK3CB RASGRP3 HLA-G ASB9 UBOX5 UBE2B PSMD9 CD86 TRAF7 AKT2 MAP3K14 CD207 TRIM11 CLEC4G FBXO27 CD8B BTNL9 HMGB1 RNF25 IFI30 ICAM5 LAT S100A9 ICOS CUL2 WAS UBE3C CUL7 ZNRF2 SEC24A PPIA TRIM39 UBE2Q2 UBE2R2 PSMC6 RNF7 CD300LB SIGLEC10 KLHL5 CD3E EVL MYD88 CD36 LILRB4 RASGRP1 ANAPC7 NEDD4 KLRG1 CD22 NFATC1 KIF22 FBXO30 AREL1 TUBA4B CTSV ASB7 PSMD14 CD79A SIGLEC5 FBXO6 IFITM1 PSMB4 PPP2R5A HLA-DRB4 LILRA1 PIK3R1 PSMA6 CTSK ITGA4 RNF130 FBXO11 SIAH1 RNF41 BTN1A1 KEAP1 FBXO2 CTSS DYNLL1 ZNRF1 ASB18 ICOSLG DCTN4 CAPZA2 KIF18A SH2D1B NFKB1 MTOR PJA2 GRAP2 HLA-DMB KLHL3 ATG14 AHCYL1 HECW2 KBTBD8 SLAMF7 PSMB8 FCGR3A FBXO15 TUBA8 HERC3 SRC PIK3R3 PSME3 RNF19B RBX1 XDH AP1S1 COL1A2 TRIM32 PSMA1 PIANP CD80 ASB2 SFTPD ICAM2 KLRF1 NCR1 TRIM50 TREM1 SEC61A1 RAP1A STX4 NCK1 PSMD12 ANAPC10 TRIM41 ENAH SKP1 DNM2 TRPC1 SEC61B CD1B SPSB2 MALT1 MICB FYB1 CD81 KIR2DL3 SIGLEC6 PSMD5 HRAS KLHL9 TREM2 CAPZA1 FBXW5 CD19 FBXL15 ANAPC2 RAET1E AP2A2 PSMD7 FBXO17 MGRN1 OSBPL1A CARD11 SLAMF6 FBXW8 TLR6 BLNK RBBP6 UBE2F NEDD4L SEC61A2 SEC31A PTPRC LNX1 RNF6 RNF4 SIAH2 FBXO9 LILRB2 CBLL2 KBTBD6 FBXL3 PSMC1 ASB10 PRKCB UBC AP2M1 PIK3CA DYNC1H1 UBE2A ANAPC13 COL3A1 NCR3LG1 UBE2J2 LONRF1 UBE2V2 TUBB2B TUBB8 CD300A SMURF2 TPP2 BTN2A1 BCAP31 SOS1 ASB11 TUBB2A UBE2N HLA-DQA2 RAP1GAP PJA1 FZR1 HLA-A PSMA7 PSME1 CD99 SH3RF1 RAF1 LCK RAP1B FBXL18 CD34 DYNC1I1 HERC5 RNF14 PSMB1 ITPR1 DET1 AP2S1 DCTN6 ULBP1 CLTA AP1B1 PLCG2 KIR2DS1 STUB1 SEM1 ARIH2 ICAM1 HLA-DQB2 HLA-DQB1 HERC4 AP1M1 BTRC UNKL UBE4A KIF3B NCF4 RCHY1 CTSF PPP2R5D SIGLEC7 PLCG1 FBXO31 NECTIN2 FCGR1A KLHL22 HCST FGG LYN RNF138 FBXO21 PDCD1LG2 FBXW4 UBE2V1 AP2B1 KLHL2 MKRN1 CD300E PSMC4 DCAF1 KIF5B TRIM4 S100A1 TRIM21 CLEC2D ITGB1 TUBA1A KIF3C KIR3DL1 CLEC2B NCF2 TRAIP INPP5D JAML PTPRJ UBE2H RLIM AKT3 CD200R1 ACTR1A DYNLL2 FBXO10 LILRA2 TUBB4B IKBKB FBXL7 KLHL11 CDC34 UBE2G1 UBR2 ELOB PPP2R1B MEX3C SOCS1 PPP2CA CD3D BECN1 PIK3R2 TRIM69 PSMB10 UBE2Z YWHAZ AP2A1 CTSC ORAI2 LGMN CD274 TRIM9 NRAS VAV1 PPP3CB TRIP12 UBE2D2 CTSE IKBKG NFKBIE RAPGEF4 DCTN2 HLA-DOB KLRC1 BCL10 YES1 PSMD8 CD226 UBA7 ACTR10 KLRK1 RACGAP1 PTPN6 MIB2 ASB4 CTSO AP1S2 TRIM37 ASB6 HECTD1 PSMA3 RNF115 ELOC CD1D ASB15 CD160 BTBD1 TUBB6 DYNC1I2 UBE2K VASP TYROBP CTSB RAB7A PSMC2 NFATC3 ANAPC4 TAP1 PAG1 HSPA5 TRIB3 FGA COLEC12 ITPR3 YWHAB MICA TRIM63 PAK2 PSMD4 KIF2A UBE2S ITGAL THEM4 KBTBD13 KIF15 FYN HECTD3 MAPKAP1 ICAM3 FBXL5 UBA1 ASB8 CD209 SEC24C PPP2R5B CHUK LILRB3 KIF20A LAG3 CD300C CD4 LILRA4 SPSB4 BLMH PSMA2 PSMB9 RICTOR ASB17 PIK3R4 CANX TLR1 PRKACA PILRA PRKG1 HUWE1 CTSH UBE2E1 TRIM71 SIGLEC1 KIR2DL4 UBE2J1 HLA-C PSMA4 UBE2L6 UBA5 NCF1 UBE2U NPDC1 REL KIF11 PTEN ITGB2 NFATC2 CTLA4 CUL1 SEC13 TLR2 ASB12 SEC22B CD300LD UBAC1 RNF126 KIR3DL2 SMURF1 CD40LG TUBA3E FBXO40 RPS27A TUBAL3 DNM3 PAK1 MRC2 LOC102723407 RASGRP2 FBXW7 PSMB2 PTPN22 ASB14 TAP2 FKBP1A DNM1 UBE2G2 CRTAM PAK3 VCAM1 RNF111 CXADR LAIR2 SOCS3 UBE2M LY96 VAMP8 CD1C HLA-DPA1 TAPBP CD200 WWP1 ARF1 BTK KLC4 RNF217 AP1G1 PPP2R1A PTPN11 KLRD1 ICAM4 ULBP3 LMO7 FBXL8 ASB3 CD300LF PSMF1 FBXW2 RBCK1 KLC3 PRKACG PSMD1

Column: medi-104-e42030-s002.xlsx-Sheet1-Table_S2_AIRGs_associated_with_prognosis_in_the_TCGA-OV_cohort
Genes (95): FBXL20 PIANP TAPBP PSME2 KLRB1 CD19 UBE2L3 RAP1A CD247 ITK PRKN LILRA2 MALT1 HLA-DOB SEC22B PSMB8 CD274 FBXO4 CALM1 ICOS UBE2Q2 PSMA5 PSMD10 FBXO9 SH2D1A HLA-A MICB VASP ZAP70 LAT CD96 CLTA SELL FBXL18 CD40LG LCK PSMD12 PPL PSMB9 EVL ASB8 SH3KBP1 DCTN3 TUBB8 RNF144B KLC1 MADCAM1 PIK3CD CTSC PSMA2 SEC61A2 FBXO27 BTN3A3 TUBA8 CD3E PPP2R5C TAP1 AP2A1 MKRN1 PPP3CA ASB7 CD3D SEM1 SKP2 HSPA5 PSMD6 PSMA1 YES1 ASB2 AKT1 TRIM69 PSMA4 AP1S2 BTN3A1 FBXO22 KIF18A UBE2J1 DCTN1 PSMC1 HLA-F BTLA CTLA4 BTN3A2 SOS1 UBB PSMC3 ANAPC11 CD79A CD3G TAB2 SLAMF6 CD300LB TREML4 SLAMF7 UBE2Q1
